Paper: PMC7555546
Gene lists read by software from the paper's tables and supplementary files (Rummagene). Names were converted to human gene symbols, whatever the organism studied; row order is not kept.

Column: ijms-21-06556.nxml--Unnamed_0
Caption: biology and platelet activation for each of the FDA-approved TKIs used to manage CML (**Table 1**)  Tyrosine kinase inhibitors (TKI) specificity and extent of inhibitionABL1ABL2AKT1AKT2AKT3BLKBTKCDK4/CycD3CHK1CHK2CSKEEF2KEGFREPHA1EPHA4EPHB1Erk1Erk2Erk5FAKFGFR1FGFR2FGFR3FGFR4FGRVEGFR1VEGFR2VEGFR3FLT3FRKFYNHCKJAK1JAK2KITLCKLYNPDGFRαPDGFRβSRCSYKTIE2YESZAP70
Genes (37): ABL1, ABL2, AKT1, AKT2, AKT3, BLK, BTK, CHEK1, CHEK2, CSK, EEF2K, EGFR, EPHA1, EPHA4, EPHB1, FGFR1, FGFR2, FGFR3, FGFR4, FGR, FLT1, FLT3, FLT4, FRK, FYN, HCK, JAK1, JAK2, KDR, KIT, LCK, LYN, PTK2, SRC, SYK, TEK, ZAP70
